Paper: PMC10131557
Source: Rummagene, which extracts columns of genes from supplementary tables. Genes are given as human symbols even where the study used another organism, and not in the table's order.

Column: 41586_2023_Article_6017.pdf-6-Downregulated_Upregulated
Genes (7): CGAS, CLU, CXCL9, IFIT3, IFITM3, JAK2, TLR3

Column: 41586_2023_Article_6017.pdf-6-Unnamed_2
Genes (7): GCH1, IL18, IL1B, IRAK4, ISG15, STAT1, TNF

Column: 41586_2023_Article_6017.pdf-6-Downregulated
Genes (5): ALKBH2, CLOCK, HAT1, KAT14, KAT8

Column: 41586_2023_Article_6017.pdf-6-Unnamed_3
Genes (7): ATF2, KAT2B, KAT5, KAT6A, KDM2A, KDM5C, KDM7A

Column: 41586_2023_Article_6017.pdf-7-TICAM2_JAK2
Genes (5): CREM, CXCL16, IL1RN, IRAK4, MYD88

Column: 41586_2023_Article_6017.pdf-7-CCL8
Genes (5): IL6, ISG20, STAT1, TLR7, TLR8

Column: 41586_2023_Article_6017.pdf-7-Unnamed_4
Genes (5): IFIT2, IL10RA, IL6, JAK3, STAT4

Column: 41586_2023_Article_6017.pdf-7-TLR8
Genes (7): CXCL11, CXCL9, IFIT3, IFITM3, ISG20, STAT1, TLR7
